Gene lists read by software from the paper's tables and supplementary files (Rummagene). Names were converted to human gene symbols, whatever the organism studied; row order is not kept.

Genes (34): FAU RACK1 RPL41 RPS10 RPS11 RPS12 RPS13 RPS14 RPS15 RPS15A RPS16 RPS17 RPS18 RPS19 RPS2 RPS20 RPS21 RPS23 RPS24 RPS25 RPS26 RPS27 RPS27A RPS28 RPS29 RPS3 RPS3A RPS4X RPS5 RPS6 RPS7 RPS8 RPS9 RPSA
Column: nihpp-2023.05.31.543022v1.pdf-8-Unnamed_0; NIHPP2023.05.31.543022V1-supplement-1.pdf-2-Unnamed_0
Caption: the main component of the sample and determined its structure at 2.65 Å resolution (**Figure S1**)

Genes (20): FAU RACK1 RPL41 RPS13 RPS15 RPS15A RPS16 RPS17 RPS18 RPS19 RPS20 RPS21 RPS23 RPS24 RPS25 RPS26 RPS27 RPS28 RPS29 RPS5
Column: nihpp-2023.05.31.543022v1.pdf-8-Unnamed_1; NIHPP2023.05.31.543022V1-supplement-1.pdf-2-Unnamed_1
Caption: the main component of the sample and determined its structure at 2.65 Å resolution (**Figure S1**)

Genes (15): EIF1 EIF1AX EIF2S1 EIF2S2 EIF2S3 EIF3A EIF3C EIF3D EIF3E EIF3F EIF3G EIF3H EIF3K EIF3L EIF3M
Column: nihpp-2023.05.31.543022v1.pdf-9-Unnamed_1; NIHPP2023.05.31.543022V1-supplement-1.pdf-3-Unnamed_1
Caption: the main component of the sample and determined its structure at 2.65 Å resolution (**Figure S1**)

Paper: PMC10312502
